Paper: PMC12170990
Source: Rummagene, which extracts columns of genes from supplementary tables. Genes are given as human symbols even where the study used another organism, and not in the table's order.

Column: jcav16p2649s2.xlsx-Table_S1-_Omega_3-1-Unnamed_6; jcav16p2649s2.xlsx-Table_S1-_Omega_3-3-Unnamed_6
Genes (27): ZPR1 CYP2C9 LPL DOCK6 RER1 ALDH1A2 LIPG ZMIZ2 CELSR2 JMJD1C MPV17L LPA SAXO4 AKR1C4 UGT1A1 DAGLA ABCA1 DOCK7 SLC22A4 STK25 HNF1A PDXDC1 MLXIPL LIPC TM6SF2 GCKR PSMG1

Column: jcav16p2649s2.xlsx-Table_S1-_Omega_3-2-Unnamed_6
Genes (29): PSMG1 UGT1A1 DOCK7 ABCA1 JMJD1C RER1 CELSR2 LPL MLXIPL CYP2C9 STK25 DOCK6 DAGLA ALDH1A2 LIPG LIPC TM6SF2 GCKR LPA HLA-B AKR1C4 SLC22A4 ZMIZ2 ZPR1 HNF1A SAXO4 PDXDC1 MPV17L FADS2

Column: jcav16p2649s2.xlsx-Table_S2-DHA-1-Unnamed_6
Genes (26): DNAJC1 APOA1 TM6SF2 ST3GAL4 ZMIZ2 APOE GALNT2 ANGPTL8 GCKR APOB PDXDC1 LPL USP1 CETP SCGB2A1 ABCA1 SLC22A4 JMJD1C LCAT STK25 LIPC FADS2 DAGLA LIPG CYP2C9 ALDH1A2

Column: jcav16p2649s2.xlsx-Table_S2-DHA-2-Unnamed_6
Genes (27): ABCA1 FADS2 LIPC CYP2C9 GCKR SCGB2A1 GALNT2 ANGPTL8 APOE STK25 ZMIZ2 LCAT ALDH1A2 HLA-B JMJD1C USP1 DAGLA APOB DNAJC1 SLC22A4 PDXDC1 ST3GAL4 APOA1 TM6SF2 LPL LIPG CETP

Column: jcav16p2649s2.xlsx-Table_S2-DHA-3-Unnamed_6
Genes (25): CYP2C9 PDXDC1 USP1 APOE ST3GAL4 GALNT2 LIPC ALDH1A2 LPL LIPG SCGB2A1 APOA1 CETP GCKR DNAJC1 ZMIZ2 STK25 JMJD1C SLC22A4 APOB TM6SF2 DAGLA ANGPTL8 LCAT ABCA1

Column: jcav16p2649s2.xlsx-Table_S4-Omega_6-1-Unnamed_6
Genes (38): MLXIPL HNF1A FRK HGFAC HMGCR LDLR PSORS1C1 PPP6R2 UBE2L3 UBXN2B SNRPC ABCA1 ABCA6 LIPG ASAP3 ABO CELSR2 TTC39B DOCK6 AKR1C4 DGAT2 LIPC GCKR ERGIC3 TRPS1 ZPR1 LPA ABCB11 MTCH2 ALDH1A2 TM6SF2 ATXN2 HNF4A TDRD15 IGF2R TBKBP1 DOCK7 APOC1

Column: jcav16p2649s2.xlsx-Table_S4-Omega_6-2-Unnamed_6
Genes (36): TDRD15 FRK TBKBP1 TM6SF2 HNF1A HGFAC PSORS1C1 ABCB11 DOCK6 ASAP3 HMGCR LIPG UBXN2B MLXIPL ABCA6 ERGIC3 MTCH2 SNRPC LDLR ALDH1A2 LIPC AKR1C4 LPA CELSR2 TTC39B ABO APOC1 ABCA1 GCKR ZPR1 HNF4A DGAT2 TRPS1 IGF2R ATXN2 PPP6R2

Column: jcav16p2649s2.xlsx-Table_S4-Omega_6-3-Unnamed_6
Genes (39): GCKR UBXN2B MTCH2 ASAP3 ABCA6 CELSR2 ZPR1 PSORS1C1 LDLR LIPC DOCK6 TDRD15 HGFAC FRK DOCK7 DGAT2 ERGIC3 TTC39B ABO HNF1A TBKBP1 HNF4A IGF2R ATXN2 TM6SF2 MLXIPL PPP6R2 AKR1C4 ABCB11 TRPS1 HMGCR ABCA1 SNRPC LIPG LPA ALDH1A2 TBC1D22B APOC1 UBE2L3

Column: jcav16p2649s2.xlsx-Table_S5-LA-1-Unnamed_6
Genes (30): ATXN2 ABCA6 DHX38 ERGIC3 HGFAC TTC39B BSND PPARD ZPR1 C6orf15 CELSR2 APOC1 DOCK7 MLXIPL IGF2R DOCK6 LDLR ASAP3 HMGCR CELF1 LPA ABCA1 LIPG UBXN2B HNF1A ALDH1A2 TM6SF2 APOB SNX17 LIPC

Column: jcav16p2649s2.xlsx-Table_S5-LA-2-Unnamed_6
Genes (29): LIPC LDLR MLXIPL ASAP3 ALDH1A2 HNF1A BSND DHX38 ABCA6 ATXN2 LPA LIPG APOB ZPR1 CELF1 UBXN2B C6orf15 ABCA1 DOCK6 IGF2R SNX17 CELSR2 TM6SF2 HMGCR APOC1 TTC39B ERGIC3 HGFAC PPARD

Column: jcav16p2649s2.xlsx-Table_S5-LA-3-Unnamed_6
Genes (31): TM6SF2 ALDH1A2 MLXIPL DOCK6 SNX17 TTC39B APOC1 FADS2 DOCK7 BSND C6orf15 APOB IGF2R ABCA6 LPA ABCA1 HGFAC ATXN2 PPARD LIPG ZPR1 HNF1A ASAP3 CELF1 UBXN2B CELSR2 DHX38 LDLR LIPC ERGIC3 HMGCR

Column: jcav16p2649s2.xlsx-Table_S6-AA-1-Unnamed_6; jcav16p2649s2.xlsx-Table_S6-AA-2-Unnamed_6; jcav16p2649s2.xlsx-Table_S6-AA-3-Unnamed_6
Genes (8): EPHA4 FADS1 ACAT2 SCRN3 TRPM3 NCOR2 HDAC9 CDK14

Column: jcav16p2649s2.xlsx-Table_S7-RO63-1-Unnamed_6
Genes (21): GCKR FADS2 ZPR1 ALDH1A2 ZMIZ2 CYP2C9 PEMT RER1 SCGB2A1 MLXIPL TRIM65 SLC22A1 PDXDC1 CCDC171 SLC22A4 USP1 DAGLA PSMG1 LIPC JMJD1C TM6SF2

Column: jcav16p2649s2.xlsx-Table_S7-RO63-2-Unnamed_6
Genes (22): TM6SF2 CYP2C9 PEMT JMJD1C LIPC MLXIPL DAGLA ALDH1A2 HLA-B GCKR USP1 RER1 FADS2 PSMG1 CCDC171 SLC22A4 ZMIZ2 SLC22A1 TRIM65 PDXDC1 ZPR1 SCGB2A1

Column: jcav16p2649s2.xlsx-Table_S7-RO63-3-Unnamed_6
Genes (20): SLC22A1 ALDH1A2 RER1 USP1 LIPC ZPR1 ZMIZ2 SCGB2A1 TRIM65 PEMT MLXIPL CCDC171 PSMG1 JMJD1C DAGLA SLC22A4 GCKR TM6SF2 CYP2C9 PDXDC1
